Paper: PMC10938605
Gene lists read by software from the paper's tables and supplementary files (Rummagene). Names were converted to human gene symbols, whatever the organism studied; row order is not kept.

Column: sciadv.abh1824_sm.pdf-0-Human_homolog_Gene_Symbol
Genes (31): USP9X, USP31, ZRANB1, OTUB1, OTUD6B, USP14, USP36, USP10, USP39, USP7, USP2, JOSD2, USP5, USP32, OTUD5, USP35, USP22, CYLD, UCHL3, USP34, USP47, USP54, PAN2, STAMBP, USP8, UCHL5, BAP1, USP30, USP45, YOD1, USP1

Column: sciadv.abh1824_sm.pdf-1-COPS5; sciadv.abh1824_sm.pdf-3-COPS5
Genes (5): PSMD14, MPND, PSMD7, EIF3H, COPS6

Column: sciadv.abh1824_sm.pdf-2-Targeted
Genes (32): JOSD2, USP5, OTUD5, USP8, USP32, STAMBP, UCHL3, OTUD6B, USP36, USP54, CYLD, USP31, UCHL5, PAN2, USP9X, USP7, USP2, BAP1, USP14, USP39, ZRANB1, USP34, ZUP1, USP47, USP45, USP30, YOD1, USP22, USP10, USP1, OTUB1, USP35

Column: sciadv.abh1824_sm.pdf-5-Unnamed_1
Genes (13): USP45, USP14, COPS5, STAMBP, OTUD6B, OTUB1, USP36, USP54, OTUD5, USP5, ZUP1, USP10, CYLD
